Paper: PMC11886378
Gene lists read by software from the paper's tables and supplementary files (Rummagene). Names were converted to human gene symbols, whatever the organism studied; row order is not kept.

Column: etat-06-1002295.nxml-Table_3-Gene
Genes (32): PIK3R1, MSH2, NTRK3, BRIP1, PTEN, ERBB3, PIK3CB, BRCA2, MSH6, FAT4, NF1, MLH1, ERBB4, EGFR, PPP2R1A, TSC1, ERBB2, AXIN2, RASA1, BRCA1, PMS2, MTOR, FGFR3, FAT1, POLE, ATM, RET, LRP1B, FGFR2, AMER1, ALK, CDK12
